Paper: PMC6283560
Gene lists read by software from the paper's tables and supplementary files (Rummagene). Names were converted to human gene symbols, whatever the organism studied; row order is not kept.

Column: pone.0208426.s003.docx-0-Unnamed_0
Caption: GF mice. Cytokine and chemokine concentrations for all time points can be found in **S3 Table**  Serum cytokine and chemokine concentrations in CONV-R and GF mice at baseline and after carotid ligation.(DOCX)  Click here for additional data file
Genes (14): IL2, IL10, IL4, IL5, IL13, CXCL10, IL18, CCL7, IL9, CCL5, IL22, IL6, IL27, CCL2
